Paper: PMC7876365
Gene lists read by software from the paper's tables and supplementary files (Rummagene). Names were converted to human gene symbols, whatever the organism studied; row order is not kept.

Column: v1.xml-Table_1-Gene
Genes (6): ADIPOQ PPARG IL1B PLIN1 IL6 GTF3A
